Paper: PMC4042236 (part 1 of 3)
Gene lists read by software from the paper's tables and supplementary files (Rummagene). Names were converted to human gene symbols, whatever the organism studied; row order is not kept.

Column: 1471-2164-14-S8-S3-S3.xls-H3K9m2_treatment_pattern-GeneSymbol
Caption: We have identified a total of 10,067 DHMSs for H**3**  Additional file 3Table S1. Number of DHMSs identified by different programs for identifying enriched regions  Click here for file
Genes (1359): AAK1, AASS, ABCA1, ABCA12, ABCA13, ABCA8, ABCC2, ABCC4, ABHD12, ABHD5, ABI1, ABL2, ABLIM1, ABTB2, ABTB3, ACKR1, ACMSD, ACSL1, ACSL5, ACSL6, ACTL7B, ADAM12, ADAM19, ADAMTS12, ADAMTS15, ADAMTS16, ADAMTS19, ADAMTS2, ADAMTS9, ADAMTSL1, ADCY1, ADD3, ADGB, ADGRA3, ADGRL2, ADGRL3, ADH1B, ADHFE1, ADK, ADORA3, ADRA1D, ADRB2, AFAP1, AFAP1L2, AFDN, AFF1, AFG2A, AGA, AGAP1, AGBL1, AGK, AGTPBP1, AHCYL1, AHCYL2, AIG1, AKAP7, AKNA, AKR1C4, AKR1E2, AKT3, ALDH1A2, ALDH1A3, ALK, ALKAL1, ALOX5AP, AMFR, AMOTL1, AMOTL2, ANGPT1, ANGPTL5, ANKEF1, ANKFN1, ANKH, ANKRD31, ANKRD33, ANKRD44, ANKS1A, ANKS1B, ANO10, ANXA3, ANXA4, ANXA5, ANXA6, AOPEP, AP2S1, AP3B1, APOB, APOL3, AQP9, ARAP3, ARF6, ARFGEF3, ARG1, ARHGAP10, ARHGAP15, ARHGAP22, ARHGAP24, ARHGAP26, ARHGAP35, ARHGEF10L, ARHGEF28, ARHGEF3, ARID5B, ARK2C, ARL11, ARL15, ARL4C, ARMH3, ASAP3, ASB3, ASB7, ATG7, ATOX1, ATP11B, ATP13A3, ATP6V1B2, ATP8B1, ATP9A, ATP9B, AUH, B3GNT2, B4GALT5, B4GALT6, BABAM2, BACH2, BANF2, BANK1, BARX2, BBS9, BCAR3, BCAS4, BCL2L11, BCR, BEAN1, BMAL2, BMP4, BMPER, BMPR1B, BPGM, BRCA2, BRINP2, BSN, BTBD3, BTBD9, BTC, C10orf88, C10orf90, C11orf87, C14orf132, C1orf116, C1orf21, C2CD2, C2CD4A, C2CD4B, C2orf66, C5orf46, C7orf25, C8orf34, C9orf153, CA10, CABCOCO1, CABIN1, CABLES1, CACHD1, CACNA1C, CACNA2D3, CACUL1, CADM3, CADPS, CALCOCO1, CAMTA1, CAPN2, CAPN8, CAPRIN1, CARD18, CARMIL1, CASP12, CASQ2, CAST, CATSPER3, CATSPERG, CAVIN2, CBFA2T2, CBX3, CCBE1, CCDC150, CCDC198, CCDC63, CCDC85A, CCDC88A, CCNY, CD101, CD28, CD82, CD9, CD96, CDCA7, CDCP1, CDH12, CDH13, CDH17, CDH3, CDK14, CDK15, CDKAL1, CDKL1, CDKL4, CDYL, CEMIP2, CEP120, CEP128, CEP152, CEP83, CERKL, CERS6, CFAP20DC, CFAP300, CFAP91, CFHR5, CHCHD6, CHD1, CHD7, CHEK2, CHM, CHN2, CHST11, CHST15, CHSY3, CIMIP1, CITED4, CLCA2, CLDN4, CLEC14A, CLIC6, CLSTN2, CLTCL1, CMIP, CMSS1, CMTM8, CMYA5, CNIH3, CNR1, CNRIP1, CNTF, CNTNAP4, COG6, COL17A1, COL25A1, COL27A1, COL5A1, COL6A3, COL8A1, COLGALT2, COMMD1, COPS8, COQ8A, COXFA4L3, CP, CPEB4, CPED1, CPLX2, CPQ, CPSF6, CRADD, CREB1, CREB3L2, CREB5, CREBBP, CREG2, CRIM1, CSGALNACT1, CSNK1G3, CTDSPL, CTNNA1, CTNNBL1, CTNND2, CTSC, CUEDC1, CWC22, CXCL12, CYLD, CYP19A1, CYRIB, CYSTM1, DAB1, DAOA, DAPK1, DAPK2, DARS1, DAZL, DCAF5, DCANP1, DCBLD2, DCLK1, DCLK2, DDAH1, DDC, DDIT4L, DENND1A, DENND6A, DGAT2, DGKG, DHRS3, DHRS9, DHX40, DIP2A, DIP2B, DIRAS3, DISC1, DKK1, DKK3, DLC1, DLX2, DNAAF9, DNAH12, DNAH14, DNAI3, DNAJC6, DNASE2B, DOCK10, DOCK2, DOCK4, DOCK9, DPF3, DPH3, DPP4, DPPA5, DSE, DSEL, DSG2, DSG3, DTNA, DTNB, DUSP1, DUSP10, DUSP22, DUSP5, DUSP6, DZIP1, EARS2, EBF1, ECI2, EDRF1, EEIG1, EFNA5, EFNB2, EGFLAM, EGFR, EGLN3, EHD4, EHF, EIF3H, EIF3M, ELOVL5, ELOVL7, EML6, EMP1, EMX2, ENAH, ENC1, ENOX1, ENPP2, ENTPD6, EPAS1, EPB41, EPB41L4B, EPHX1, ERAP2, ERBIN, ERC2, ERGIC1, ERMAP, ERN1, ESF1, ESR1, ESRP1, ETAA1, EXOC4, EXOC6B, EXOSC7, EXT1, EYA1, EYA2, EYS, F2RL1, F3, FAM107B, FAM110B, FAM110C, FAM114A2, FAM13A, FAM168A, FAM171A1, FAM177B, FAM187B, FAM219A, FAM3D, FAM78B, FAM89A, FANCC, FANCL, FAP, FARP1, FARS2, FASLG, FAT1, FAT3, FAXDC2, FBN1, FBN2, FBXO15, FBXO25, FBXO34, FCAR, FCER1A, FCHSD2, FEM1C, FFAR4, FGD6, FGF1, FGF14, FHDC1, FHIP1A, FHIT, FHOD3, FIGN, FILIP1L, FLRT2, FLT1, FMN1, FNDC3A, FOXA1, FOXD1, FOXL1, FOXN1, FOXN3, FOXP1, FPR3, FRMD3, FRMD4A, FRMD4B, FRMD6, FRS2, FRY, FRZB, FSHR, FST, FSTL4, FTMT, FTO, FXN, FYN, GAB2, GABBR2, GABRB2, GADD45A, GADD45G, GADL1, GALK2, GALNT1, GALNT10, GALNT15, GALNT18, GALNT9, GALNTL5, GAP43, GAREM1, GARRE1, GCLC, GCOM1, GDAP1L1, GDF6, GEMIN7, GFOD1, GFRA3, GGTLC2, GIMAP8, GIPC2, GLCCI1, GLI2, GLI3, GLIS1, GLRA1, GLS, GM2A, GNA12, GNAI1, GNAO1, GNAQ, GNG12, GPC6, GPR156, GPRC5D, GRAMD2B, GRIA1, GRIA2, GRM1, GRM5, GSN, GUCY1A2, GYPA, HAO1, HDAC9, HECW2, HEPHL1, HGD, HHIP, HINT1, HIPK3, HIVEP1, HIVEP2, HIVEP3, HLCS, HMCN1, HMHB1, HNRNPA3, HPGDS, HRH2, HS3ST3A1, HS6ST3, HSD17B4, HSF2BP, HSPB3, HTR1E, HTR2A, HTR5A, HYCC1, HYI, ICAM2, IER3IP1, IFIT2, IFT88, IGF1R, IGFBP3, IGFBP7, IGFL2, IGFL4, IKBKB, IL17RD, IL1B, IL1RAP, IL22RA2, IL24, IL33, IL37, IL6, IL9, IMMP2L, IMPG2, INHBA, INO80C, INPP4A, INPP4B, INSC, IQCH, IRF6, IRS1, IRX3, ITGA11, ITGA2, ITGA6, ITGB6, ITPK1, ITPKB, ITPR2, IVNS1ABP, JADE2, JAG1, JAZF1, JCAD, JPH2, KALRN, KANK1, KATNAL1, KBTBD7, KCNAB1, KCNC2, KCNH5, KCNK1, KCNK2, KCNQ3, KCNQ5, KCNS3, KCTD1, KCTD13, KCTD3, KDR, KIAA1549L, KIAA1671, KIF18A, KIF20B, KIF2A, KIF2B, KIF4B, KIF6, KIZ, KLF12, KLF13, KLF6, KLHL25, KLHL38, KPNA1, KPRP, KRT82, KRTAP11-1, KYNU, LAMA2, LAMA3, LAMB3, LAMB4, LAMC2, LAMP5, LANCL2, LARGE1, LARP6, LATS2, LBP, LBX1, LCLAT1, LDLR, LECT2, LEKR1, LGR4, LHFPL2, LHFPL6, LHFPL7, LHPP, LIG4, LIMCH1, LIMD1, LIN7A, LMNTD1, LMO2, LMO3, LNX1, LPAR1, LPIN1, LPP, LRBA, LRIG1, LRIG3, LRMDA, LRP11, LRRC1, LRRC2, LRRC69, LRRC8B, LRRC8D, LRRN4, LTBP4, LY96, LYN, LYZL2, LZTFL1, MACROD2, MACROH2A1, MAFB, MAGEF1, MAGI1, MAGI3, MAMDC2, MAML3, MAP3K1, MAP3K4, MAP3K7CL, MAP4K5, MAP9, MARF1, MAST4, MAT2B, MATN1, MBL2, MBNL2, MC3R, MCC, MCCC2, MCPH1, MCTP2, MCU, MDFIC, ME3, MED12L, MED13L, MED27, MEF2A, MEGF9, MEIS2, MEIS3, MEOX2, METAP1D, METTL9, MFAP3, MFAP3L, MGAT4C, MGMT, MIA3, MICAL2, MICAL3, MIF, MITF, MLLT3, MMP20, MN1, MOB3B, MOV10, MRPL1, MRPL14, MRPS6, MRTFA, MRTFB, MSI2, MSR1, MSRA, MSX2, MTCL1, MTUS1, MXD1, MYLK, MYLK4, MYO16, MYO1D, MYO3B, MYO5A, MYO5C, MYO7A, MYSM1, NAALADL2, NAB1, NALCN, NAT2, NATD1, NAV2, NAV3, NBEA, NCK2, NCOA2, NDUFAF6, NDUFV2, NEBL, NECAB1, NECTIN3, NEDD4, NEDD4L, NEK7, NEO1, NETO2, NF2, NFATC2, NFIA, NFIB, NHEJ1, NIN, NIPAL4, NKAIN2, NKX6-1, NLN, NOAZFP, NOL10, NOTCH2, NOX3, NPAS2, NR0B1, NR3C1, NR4A2, NR6A1, NRBF2, NREP, NRG3, NRP2, NSD1, NT5C1B, NT5E, NUAK2, NUDCD1, NUDT4, NXT1, NYAP2, OPN5, OR11L1, OR1J2, OR4A5, OR8B8, OR9Q1, ORMDL3, OSBPL10, OSBPL3, OSBPL9, OSR1, OSR2, OXSM, P2RX7, P2RY1, P2RY12, P3H2, PACRGL, PACS1, PAK6, PALLD, PALM2AKAP2, PALS1, PAM, PANX3, PAPPA, PAPSS1, PARD3, PARD3B, PARM1, PARP1, PARP11, PARVA, PAX6, PCBD2, PCDH9, PCED1A, PCED1B, PCNX2, PCSK1, PDCD1LG2, PDE1C, PDE4D, PDE6A, PDE7B, PDE8A, PDGFRB, PDHA2, PDHX, PDK4, PDLIM5, PDP1, PDS5A, PELI1, PELI2, PENK, PEX5L, PGAP4, PGGT1B, PGM1, PGRMC2, PHACTR1, PHAF1, PHF14, PHF21B, PHF8, PHKB, PHLDB2, PHOX2B, PIGN, PIGU, PIK3CD, PIK3R1, PIP4K2A, PITPNC1, PITPNM2, PITX1, PKIG, PKP1, PKP4, PLAC8L1, PLB1, PLCB1, PLCB4, PLCG1, PLCXD3, PLEK2, PLEKHA4, PLEKHG3, PLEKHG7, PLEKHH1, PLEKHM3, PLPP3, PLPP4, PLSCR4, PLXNA4, PLXNC1, PMEPA1, PMP22, PMS1, POMGNT2, POU3F3, POU4F2, PPARA, PPARG, PPARGC1A, PPARGC1B, PPP1R14C, PPP2CA, PPP2R3A, PPP3CA, PRAMEF20, PRDM11, PRDM16, PRDM2, PREP, PRICKLE2, PRIM2, PRKCA, PRKCE, PRKCH, PRKCQ, PRKD1, PRKN, PRL, PRLR, PRMT6, PRNP, PRPH2, PRR16, PRRC2C, PRRG4, PRRT3, PRSS23, PRSS3, PRTFDC1, PRX, PSD3, PSEN2, PSG6, PSORS1C1, PTK2B, PTPN1, PTPRA, PTPRE, PTPRG, PTPRK, PTPRO, PUDP, PXK, PYDC2, QKI, QPCT, RAB11FIP2, RAB22A, RAB28, RAB30, RAB4A, RABGAP1L, RACGAP1, RAD23B, RAD51B, RAI14, RALGAPA2, RAMP1, RANBP17, RANBP6, RAP1GDS1, RARB, RARG, RARRES1, RASGRF1, RB1CC1, RBBP8, RBFOX2, RBFOX3, RBM19, RBM38, RBMS1, RBMS3, RBMXL2, RBPJ, RBPMS, RCAN2, RCHY1, RCL1, RCN1, RDH14, RERG, RET, RFC1, RFC3, RFPL4B, RFTN1, RGS12, RGS2, RGS21, RGS7BP, RHOBTB2, RIMS2, RIN2, RIN3, RIPOR2, RNASEL, RNF130, RNF144B, RNF145, RNGTT, ROBO1, ROR1, RORA, RP1, RPS29, RPTOR, RSPH3, RTN1, RUBCNL, RUNX1, RUNX1T1, RYR3, S100A11, S100A6, S1PR1, SACK1D, SALL1, SALL4, SAMD4A, SAP30L, SATB2, SAYSD1, SCAI, SCAPER, SCARB1, SCD5, SCFD2, SCG2, SCHIP1, SCN8A, SCN9A, SDC1, SDHAF1, SDK1, SEC23B, SEC61G, SEL1L2, SEL1L3, SEMA4F, SEMA5A, SERP2, SERPINA1, SERPINB1, SERPINE2, SERTAD2, SESTD1, SETD4, SF3B1, SFRP1, SGCD, SGIP1, SGK1, SGMS1, SH3BP4, SH3D19, SH3GL3, SH3RF1, SH3TC2, SHB, SHC3, SHISA9, SHISAL1, SHISAL2A, SHLD1, SHROOM3, SIKE1, SIL1, SIPA1L2, SIRPA, SIRPB2, SIX3, SLC10A7, SLC12A2, SLC12A8, SLC13A1, SLC15A5, SLC1A2, SLC22A15, SLC22A2, SLC22A3, SLC22A5, SLC23A2, SLC25A13, SLC25A21, SLC25A27, SLC26A8, SLC26A9, SLC27A2, SLC27A6, SLC28A3, SLC2A1, SLC2A9, SLC35A4, SLC35F3, SLC38A4, SLC41A2, SLC44A3, SLC45A1, SLC49A4, SLC4A10, SLC6A11, SLC6A4, SLC7A11, SLC8A1, SLC9A9, SLCO2A1, SLCO3A1, SLIT2, SLIT3, SLMAP, SLX4IP, SMAD3, SMARCAD1, SMIM20, SMIM21, SMURF1, SNCA, SNCAIP, SND1, SNRK, SNRNP48, SNX18, SNX2, SNX24, SNX27, SNX29, SNX5, SOCS6, SORBS2, SORCS3, SORT1, SOX17, SOX4, SOX5, SOX9, SP3, SP4, SPAG16, SPAG17, SPARC, SPATA18, SPATS2L, SPCS3, SPEF2, SPIRE1, SPMIP2, SPOCK1, SPOPL, SPRED2, SPSB1, SPTBN1, SPTLC3, SRBD1, SRC, SREBF1, SRFBP1, SRGAP1, SRPK2, SSR3, SST, SSTR4, SSX2IP, ST3GAL1, ST7, ST8SIA1, ST8SIA3, STC2, STEAP3, STIM1, STIM2, STIMATE, STK10, STK32A, STK4, STON2, STS, STUM, STX7, STXBP4, STXBP5, SUGCT, SULF1, SUPT3H, SUSD5, SUSD6, SWT1, SYK, SYNE3, SYT1, SYT17, TAFA3, TANC1, TANK, TARS1, TAS2R16, TBC1D22A, TBC1D2B, TBC1D4, TBC1D5, TBC1D7, TBCEL, TBXAS1, TCEA2, TCF20, TCF4, TCF7L2, TCIM, TEAD1, TENM1, TENM2, TENM4, TENT5A, TES, TEX101, TEX2, TEX36, TEX9, TFAP2A, TFDP2, TG, TGFA, TGFBI, TGFBR3, TGM2, THADA, THBS2, THRB, THSD1, THSD4, THY1, TICAM2, TIE1, TIMM17A, TIMP2, TLE1, TLN2, TLR4, TLX3, TMCC3, TMCO5A, TMEM100, TMEM117, TMEM144, TMEM168, TMEM17, TMEM170B, TMEM230, TMEM26, TMEM33, TMEM72, TMTC2, TNFAIP3, TNFAIP8, TNFRSF21, TNFSF11, TNFSF8, TNIP1, TNRC6B, TNS3, TOM1L2, TOMM20, TOP1, TOP3B, TP53BP2, TP53INP1, TP63, TPD52L1, TPRG1, TPST1, TRA2B, TRERF1, TRIB1, TRIM2, TRIM62, TRIO, TRIP13, TRPC6, TRPC7, TRPM3, TRPS1, TSC22D2, TTC32, TTC39C, TTC8, TTF1, TTLL5, TUSC3, TUT7, TVP23A, TXNDC15, TXNDC16, TXNL1, UBASH3B, UBE2E1, UBE2E2, UBE2QL1, UBE3D, UBLCP1, UGT2B15, ULK4, UNC5C, UNC5D, UPF2, USP13, USP32, USP46, USPL1, UST, UTP4, UTRN, UXS1, VAC14, VANGL1, VAV2, VAX1, VDAC1, VDR, VEGFA, VEGFC, VIPR2, VOPP1, VPS13D, VPS25, VPS41, VPS8, VRK1, VSTM2A, VTCN1, VTI1A, VWA8, VWC2L, VXN, WDPCP, WDR20, WDR26, WDR62, WDR70, WNT16, WNT5A, WNT7A, WSCD1, WT1, WWC1, XDH, XKR5, XTBD1, YIPF5, ZAP70, ZBTB20, ZC3H12C, ZEB2, ZFAND5, ZFP64, ZHX2, ZMAT4, ZNF311, ZNF365, ZNF385B, ZNF385D, ZNF407, ZNF438, ZNF462, ZNF503, ZNF516, ZNF519, ZNF532, ZNF608, ZNF618, ZNF706, ZNF782, ZNF860, ZNRF1, ZNRF3, ZSCAN20

Column: 1471-2164-14-S8-S3-S3.xls-H3K9m2_treatment_gene_desert-GeneSymbol
Caption: We have identified a total of 10,067 DHMSs for H**3**  Additional file 3Table S1. Number of DHMSs identified by different programs for identifying enriched regions  Click here for file
Genes (153): ACTL7B, ACVR2A, ADAM29, ADAMTS9, ADGRL2, ADGRL3, ADGRL4, ADRA1D, AEBP2, AHR, ALCAM, ANKRD30A, ANKRD50, ARHGEF26, ATP23, B3GALT2, BCKDHB, BMP2, BOD1L1, BTBD3, C11orf87, CA8, CBLB, CCER1, CDH18, CDH2, CDH9, CDIN1, CFAP20DC, CHORDC1, CHSY3, CITED2, CLINT1, CLXN, CNTN5, COL12A1, CSNK1G3, CXCR4, DAOA, DIPK2A, DIRAS2, DPH6, DSEL, DUSP10, DUSP6, EPHA4, ERCC4, ETAA1, ETS1, FAM170A, FAM241A, FAR2, FAT3, FBXO31, FGF20, FLRT2, FOXG1, FTMT, GAP43, GATA3, GLUD2, GPAM, GRAMD2B, GRIA1, GRIA3, GRXCR1, HAS2, HDGFL1, IGFBP3, IPMK, IRS1, JAG1, KBTBD3, KCND2, KCNK9, KCNMB2, KCNU1, KCTD16, KITLG, KLF12, KLF4, KLF5, LMO4, LPIN1, LRIG3, LYPLAL1, MAN1A1, MCPH1, MEX3C, MGMT, MSX2, NEIL3, NKAIN3, NMBR, NRP1, NRSN1, NUAK1, NUF2, OSR1, PCDH7, PDHA2, PITRM1, PLPP3, PLXDC2, PPARGC1A, PRDM2, PRDM9, PRELID2, PRNP, PRR16, PTBP2, RBMS3, RFPL4B, RND3, RORA, RORB, SALL1, SAMD5, SEC23A, SEMA6D, SGK1, SLC10A2, SLC14A2, SLIT2, SLITRK1, SLITRK5, SMIM21, SPHKAP, SPRY2, SPTLC3, STIM2, STMN2, SYT1, TANK, TBL1XR1, TBX3, TCF4, TENM2, TENM4, TGFBR2, THRB, TLE1, TLE4, TMEM132C, TNS3, TOX3, TRIML1, TSN, USP24, VRK2, XPNPEP1, ZHX2, ZNF608

Column: 1471-2164-14-S8-S3-S3.xls-H3K9m2_wild_type_gene_desert-GeneSymbol
Caption: We have identified a total of 10,067 DHMSs for H**3**  Additional file 3Table S1. Number of DHMSs identified by different programs for identifying enriched regions  Click here for file
Genes (373): AADAT, ACKR3, ACO1, ACTBL2, ACTL7B, ACTRT1, ADAMTS20, ADGRL2, ADGRL3, ADRA2A, ALCAM, ALG10, ALG10B, ALLC, ANKRD30A, APOB, ARAP2, ARHGAP24, ARID1B, ARL4A, ARL6IP6, ARRDC3, ARRDC4, ASB1, ATP11B, ATP23, ATP5MC3, B3GALT2, BAMBI, BASP1, BCL11A, BCOR, BMP2, BMP4, BOD1L1, BRINP2, BTBD3, BTG1, BUB3, BUD13, C11orf87, C12orf75, C1D, C4orf33, C6orf118, C7orf25, CADM2, CBLL2, CBLN1, CCDC196, CD109, CD180, CD83, CDH5, CDYL, CEP162, CETN3, CHAC2, CHD6, CHORDC1, CIMIP1, CITED2, CLINT1, CLNK, CLXN, CNOT2, COBL, COG6, CPEB2, CSMD1, CTIF, CWC22, DAAM1, DAB2, DACH1, DCBLD2, DCC, DDHD1, DEPDC1, DMAC1, DMRT2, DNAH5, DSEL, DTHD1, DUSP10, DYRK2, E2F7, ECI2, EDIL3, EFNB2, EGLN3, EIF3H, EMB, EMCN, ENC1, EPHA3, EPHA4, EPHA7, EPM2A, ETNK1, FAM76B, FAR2, FAT1, FAT3, FBXO15, FBXO31, FBXW7, FERMT1, FGF9, FGFR2, FLRT2, FOLH1, FOXD2, FRG1, FSTL5, FUT8, FZD1, FZD8, G2E3, GALC, GAS1, GATA3, GBE1, GCFC2, GDF6, GFRA2, GLI3, GPAM, GPR26, GRAMD2B, GRIA1, GRXCR1, GSDMC, HACE1, HAO1, HDGFL1, HHIPL2, HINT1, HRH4, HS6ST1, ID2, ID4, IDS, IFNG, IGFBP3, IGFBP7, IGSF11, INSC, INSIG2, INTU, IPO8, IRS2, IRX1, IRX2, IRX5, JADE1, JAG1, JARID2, KCND2, KCNE4, KCNJ16, KCNJ2, KCNK9, KCNMB2, KCNT2, KCNU1, KCNV1, KCTD8, KHDRBS2, KIF20B, KIF2A, KIF4B, KLF12, KLF4, KLF6, KRABD4, LMO3, LMO4, LPIN1, LRATD1, LRATD2, LRFN5, LRP12, LUZP2, LYPLAL1, LYZL1, MAF, MAFB, MAN1A1, MANEA, MAP3K1, MAP3K7, MAT2B, MATN1, MCPH1, MCTP2, MEIS1, METTL15, MGMT, MID1IP1, MKI67, MME, MPDZ, MSX2, MYLIP, MYT1L, N4BP1, NAF1, NDFIP2, NEGR1, NETO1, NFIB, NKX6-1, NLRP1, NOCT, NPHP4, NR4A2, NR5A2, NRG1, NRIP1, NRSN1, NRXN3, NSG2, NSUN3, NT5C1B, NT5E, NTM, NUAK1, NUDT12, NXPH2, NYAP2, OPRM1, OR4A47, ORC4, OTOL1, PAPSS1, PAX1, PCDH18, PCDH9, PDGFC, PENK, PFKP, PIK3R1, PITX2, PKN2, PLA2G4A, PLCL1, PLET1, PLXNA1, PLXNA2, PMEPA1, PMP22, PODXL, POFUT3, POM121L12, POT1, POU1F1, POU3F2, POU5F1B, PPP1R2C, PPP2R2D, PRDM2, PRELID2, PREP, PRKD1, PRR16, PRR20A, PRSS1, PSMD7, PTBP2, PTH2R, PTPRU, QKI, RAD51AP2, RAG2, RAP2A, RAPGEF2, RASEF, RASGEF1B, RBM24, RBM43, RFC3, RGMA, RGMB, RGS17, RIPK2, RNF144A, ROBO2, RPS24, RPS6KA3, RRAGC, RSPO3, RUNX1, RWDD3, RYBP, SALL1, SALL3, SATB1, SEMA3D, SESN3, SFSWAP, SGCD, SHH, SLC10A2, SLC16A7, SLC30A10, SLC39A10, SLC4A3, SLC6A15, SLC7A11, SLITRK1, SLITRK5, SLITRK6, SMARCA2, SNX19, SORCS1, SOX11, SOX2, SOX9, SPATA18, SPHKAP, SPIN4, SPOPL, SPRED2, SPRY2, SSTR4, ST3GAL1, STAC, SULF2, SYT1, TBL1XR1, TBX18, TBX3, TCF4, TENM1, TENM2, TENM4, TFAP2A, TFAP2B, TFAP2C, TLE4, TMEM132C, TMEM64, TMPO, TMTC1, TMX3, TNS3, TOX, TRIB1, TRPC7, TRPS1, TSHZ2, TSN, TTC32, UACA, UBE2E2, UBE2E3, USP24, USP25, VGLL3, VRK1, VWC2, WDR11, ZC3H15, ZFP42, ZFP64, ZHX2, ZIC1, ZNF385D, ZNF703, ZNF716, ZPLD1, ZSWIM2
